Source: Rummagene, which extracts columns of genes from supplementary tables. Genes are given as human symbols even where the study used another organism, and not in the table's order.

Genes (8): AKT1, CDH1, GATA3, PIK3CA, PTEN, RB1, TP53, USH2A
Column: tog-suppl.1-2016-001.nxml--Unnamed_0
Caption: other driver genes that orchestrated the biologic behavior of the molecular subtypes were identified (**Table 1**)  Frequency of somatic mutations based on the genomic outline of human breast tumors as part of the Cancer Genome Atlas Network.2PIK3CAPTENTP53CDH1GATA3AKTRB1USH2A

Paper: PMC4986714
